Paper: PMC5754893
Source: Rummagene, which extracts columns of genes from supplementary tables. Genes are given as human symbols even where the study used another organism, and not in the table's order.

Column: ol-14-06-7121.nxml--Protein; ol-14-06-7121.nxml--A_Cell_cycle_regulators
Caption: the immunoreactivity for cell cycle regulators and proliferative markers according to the cell types (**Table IV**)  Distribution of immunohistochemically overexpressed cell cycle regulators and proliferative markers in silent pituitary adenomas according to the cell types (n=127)Proteinp16p15p21CDK4CDK6pRbCyclin D1B, Proliferative markers
Genes (5): CDK4 CDK6 MRPL28 RB1 TCEAL1
